Paper: PMC3381326
Gene lists read by software from the paper's tables and supplementary files (Rummagene). Names were converted to human gene symbols, whatever the organism studied; row order is not kept.

Column: v1.xml-Table_3-Gene_1
Genes (7): BACE2 MAPT SLC38A1 BACE1 TP53 IDE OLIG2
